Paper: PMC5090899
Source: Rummagene, which extracts columns of genes from supplementary tables. Genes are given as human symbols even where the study used another organism, and not in the table's order.

Column: 13059_2016_1071_MOESM4_ESM.xls-Datasheet_S1a-Unnamed_2
Genes (537): AAMP ACBD6 ACOT8 ACTRT3 ADAP2 AEN AGRP AHSG AIDA AIG1 AK2 AKIRIN2 AKNAD1 ALG3 AMHR2 AMMECR1L ANGEL2 ANGPTL4 ANKRD1 ANKRD23 ANKRD55 ANKS4B ANXA4 AP1S2 APEX1 API5 APOO APPBP2 ARF1 ARF6 ARFIP1 ARFIP2 ARHGAP18 ARIH1 ARL15 ARL3 ARL4A ARL5B ARL6IP5 ARMC6 ARMH3 ASB11 ASCL3 ASTE1 ATF3 ATG10 ATG13 ATP5IF1 ATRAID AUNIP AWAT2 BAG2 BBOF1 BBS2 BBS7 BECN1 BICDL1 BLCAP BPHL BRCA1 BUB3 C11orf52 C21orf91 C6orf89 C8A C8orf74 CA12 CACHD1 CASK CASP8AP2 CCDC12 CCDC126 CCDC158 CCDC167 CCDC170 CCDC3 CCDC43 CCDC50 CCDC59 CCND2 CCNJ CCT4 CD2 CD34 CDC73 CDCA3 CDK14 CDK15 CDKN2C CEBPE CEP126 CERS6 CFAP144 CFAP251 CFAP36 CFDP1 CGN CGREF1 CHCT1 CHGB CIAO1 CIB4 CIMAP1C CKAP2L CKAP4 CLEC1A CLPTM1 CNBD2 CNOT3 COA3 COIL COMMD1 COMTD1 CRLF3 CSNK2B CTSB CWF19L1 CXCL12 CYB561D2 DCLRE1C DCTPP1 DCUN1D1 DDIAS DDX47 DDX55 DELE1 DHCR24 DHX40 DKK2 DOK6 DPAGT1 DPCD DPY30 DTD1 DTNBP1 DUS2 EBNA1BP2 EDEM1 EEF1B2 EGLN3 EIF2B1 EIF2S2 EIF4ENIF1 ELL3 ELOVL7 EMC4 EMC9 EN2 ENPP7 ENTPD1 ERGIC1 ERI2 EXOSC1 EXOSC2 FABP2 FABP3 FAM180A FAM217B FASTKD1 FBXO15 FCER1A FCF1 FGF1 FGFBP1 FHIP1B FUNDC1 FUT8 FYTTD1 GABBR2 GABPB2 GALK1 GATAD2A GDAP1 GDNF GDPD1 GEMIN5 GGT5 GKAP1 GLDN GLIPR1 GLP1R GLT8D2 GLYR1 GMNC GMNN GNA12 GNA13 GNB5 GNG3 GNL3 GNL3L GNRH1 GOLPH3L GPHN GPR139 GPSM3 GRAP GRPR GSTM3 GTF2E2 GTSE1 GUK1 HDHD3 HEMGN HEXIM1 HHAT HHEX HIRA HM13 HMGA1 HSD17B8 HSDL1 HSPB3 HTR1A HTR2A ICMT IFT172 IFTAP IGFBP7 IK IL13RA2 IL18R1 IL1RAP IL20RB IL2RG ILF2 IMPG1 IP6K3 IQCK IRF2 ITPKA KAT8 KBTBD4 KCTD2 KCTD21 KIAA1958 KLHDC3 KLHL18 KLRG2 KPNB1 KRR1 KRTCAP3 KXD1 LCAT LEMD2 LEO1 LEPR LHFPL2 LMO1 LMO4 LOX LPAR4 LRRC46 LRRC57 LRRIQ4 LTV1 LYRM9 MAP10 MAPRE1 MARCO MAVS MC2R MCM10 MCUR1 MDH2 MED18 MED21 MED6 MEIOC METTL17 MLH3 MMAB MMP11 MNAT1 MND1 MPG MPHOSPH10 MPI MPZ MRPL39 MRPL45 MRPL50 MRPS31 MSANTD2 MTIF2 MTMR14 MTX2 MYC MYF6 MYNN MYO6 NAA50 NAA60 NAT10 NAXD NBR1 NCBP1 NDUFB9 NDUFS1 NEDD8 NEFM NEK5 NEU3 NFKB2 NICN1 NIPAL3 NIT2 NKAIN1 NMRK1 NOCT NPRL3 NR0B2 NRM NSG2 NSUN3 NTF3 NTS NUDT2 NUF2 NUTM1 OIT3 ONECUT1 ORAI3 OSTM1 OTOL1 OTX2 PARP3 PDCD11 PDPR PEF1 PGLYRP2 PHB2 PHF1 PHF21A PIANP PIH1D2 PIM1 PLA2G12B POLE2 POLR3GL POP5 POPDC2 PPCDC PPIL3 PPP1R42 PRDX1 PRKAG1 PRKAG2 PRPF3 PRSS53 PSENEN PSIP1 PSMA1 PSMB9 PTGIR PTH PTHLH PTPMT1 PTPRR QSOX1 RAB13 RAB15 RAB28 RAB34 RAB38 RAB5A RACGAP1 RALY RBBP5 RBM14 RBM8A RCAN3 RDH11 REEP4 RFC3 RFTN2 RFXAP RGP1 RGS22 RGS8 RIBC1 RIPK2 RND2 RNF183 RNF217 RNF24 RNF44 RNF5 ROGDI RP2 RPE65 RPN2 RPP25 RPRD1B RUBCN RUNDC3B S1PR3 SCP2D1 SCPEP1 SDF2 SDR39U1 SEC13 SEC61B SELL SERPINE1 SF3A3 SF3B2 SF3B6 SFT2D2 SGIP1 SH3YL1 SIKE1 SKP1 SLC17A5 SLC22A17 SLC25A21 SLC35A4 SLC51B SLIRP SLMAP SLU7 SMARCAD1 SMARCB1 SMUG1 SNUPN SNX17 SOCS4 SOFU1 SPAG16 SPATA31G1 SPATA4 SPATS2 SPCS2 SPMIP3 SPPL3 SRSF1 ST3GAL5 STAU2 STRAP STRC STX4 STXBP6 SUCLG2 SVBP SWSAP1 SYPL1 TADA3 TAFA2 TAMM41 TBC1D10C TBC1D13 TBC1D31 TBCB TC2N TCF19 TCF7 TET2 TEX15 TFEC TGFB2 TIMCC TINF2 TIPIN TLCD3B TLX1 TM9SF1 TM9SF3 TMA16 TMEM101 TMEM117 TMEM126B TMEM145 TMEM14A TMEM150C TMEM167A TMEM169 TMEM213 TMEM223 TMEM230 TMEM253 TMEM38B TMEM54 TMEM98 TMIGD1 TMOD1 TMTC2 TOX3 TPM2 TPPP3 TRIB2 TRIM8 TRMT10B TRNAU1AP TSEN15 TSLIG1 TSPAN8 TTC5 TTR TUBGCP4 TUBGCP5 TXN2 TYMS TYW3 UBA52 UBIAD1 UBL7 UFC1 UFM1 UPF3B UPK3A UQCRC2 URI1 URM1 USP14 USP3 UST UXT VAMP2 VCL VIRMA VPS45 VSX1 VTA1 VTI1B WDR73 ZC2HC1B ZC3H15 ZC4H2 ZCCHC7 ZDHHC16 ZER1 ZMAT4 ZMYND12 ZNF511 ZNF668 ZNF804B ZNHIT1

Column: 13059_2016_1071_MOESM4_ESM.xls-Datasheet_S1b-Unnamed_2
Genes (53): ADRA2A ALDH5A1 ANKRD60 ARHGAP6 ARL2 C3orf70 CDT1 CGAS CGN CLDN15 CNRIP1 CXCL12 DDX52 DNASE1L1 EFHC1 FBXO40 GPR180 HADH HECTD4 HSF4 ILDR1 LANCL3 LOX LSM14B MATN1 MIEN1 MLXIP NEK4 NPHS2 NPRL2 PGS1 PHOX2B PLA2G6 POMGNT2 PRRC2C PRSS53 RHOBTB3 SAMTOR SKOR2 SLC25A26 SPICE1 STON2 TBKBP1 THAP4 TK2 TTC8 TTPA UST VPS26C VSTM2L WNT8B ZC3HC1 ZCWPW1

Column: 13059_2016_1071_MOESM4_ESM.xls-Datasheet_S2-Datasheet_S2_Shared_positively_selected_genes_in_Felidae
Genes (228): AADACL3 ABHD15 ADGRG7 ADRA2A ALB ANXA4 ARF6 ARHGAP30 ARL1 ASL ATP6V0C ATPAF1 BBS7 BCAN BCL2 C11orf42 C11orf65 C17orf75 C5AR1 CADM3 CARD19 CCDC112 CCDC170 CCDC30 CCDC81 CCDC90B CD244 CD274 CD53 CD83 CDCA3 CDT1 CFAP263 CHCHD4 CHGB CHRD CMIP CSK CXCL12 CXCL13 CYP17A1 DAB1 DALRD3 DAW1 DCAF1 DDX31 DERA DGUOK DLGAP5 DMP1 DMTN DNHD1 DSPP DYNC2I1 DYNLT2B ECI1 EHHADH EIF3I ELF1 ELMOD1 EMB EMCN ERICH3 F11R FABP2 FAF2 FBXO32 FBXO43 FCMR FRMD7 GAP43 GCLM GLYR1 GMIP GPC2 GPC3 HBE1 HEATR4 HENMT1 HFM1 HHAT HSF4 HTR2A IDH3A IFNK IHH IK IL16 IL18R1 IMPG2 INO80E IQCH IQCK ISG15 KANK4 KNL1 LAD1 LAMP1 LAPTM4B LAT LEPROTL1 LIPH LMBRD2 LRRN4 LSMEM2 LTB4R MAL MAMDC2 MANSC4 MATN1 MATN2 MAX MCM8 MCRS1 MCU MED20 MIER2 MIPOL1 MITD1 MKLN1 MLF1 MMP27 MOB1B MRPL50 MRS2 MUC1 MUC4 MYCBP2 MYRIP NAA50 NAA60 NDUFAF5 NEURL1 NGFR NPLOC4 NYAP1 OBI1 OPRD1 ORAI3 PAICS PARN PCBP4 PDAP1 PIGQ PIGU PLA2G6 PLEKHO2 PLPP4 POLE2 PPP1R14D PPP1R42 PROX1 PSMA1 PTN PTPN20 RAPH1 RETREG3 RFWD3 RFXAP RIBC1 RIC8B RMDN1 RNF141 RRBP1 RSPO4 RUFY4 SCAMP2 SELL SELP SETMAR SFTA2 SLC16A14 SLC25A31 SLC51B SLC66A3 SLCO3A1 SMPX SMYD3 SPAG8 SPATA17 SPHK1 SPMAP2L SPRED2 SRSF12 STARD3 STK31 STX3 SZRD1 TAF1C TBC1D25 TBKBP1 TCTN1 TEX11 TFAP2D TFDP2 TKFC TMEM130 TMEM154 TMEM161B TMEM181 TMEM208 TMEM237 TNFAIP3 TNFSF4 TONSL TOX4 TRA2A TRAT1 TSSK4 TTC39C UBE2H UBTD2 UCK1 VCF1 VGLL2 VPS16 VPS35 VPS36 VSTM2L XPR1 XRCC5 YOD1 ZCCHC4 ZFYVE26 ZGRF1 ZNF316 ZP3 ZRANB3

Column: 13059_2016_1071_MOESM4_ESM.xls-Datasheet_S3-Datasheet_S3_Shared_positively_selected_genes_in_carnivores
Genes (184): AADACL3 ADGRG7 ALB ANXA4 AOPEP ARHGEF39 ASL BBS7 BCAN C11orf42 C11orf65 C17orf75 C20orf96 C5AR1 C6orf15 CABP7 CARD19 CCDC112 CCDC170 CCDC30 CCDC81 CCDC90B CD244 CD274 CDCA3 CDT1 CEP295 CFAP263 CHGB CHRD CSK CXCL12 CXCL13 DAB1 DAGLB DAZL DCAF1 DDX31 DGUOK DMP1 DMTN DNHD1 DNPH1 DSPP DYNC2I1 EHHADH EIF3I ELF1 ELMOD1 EMB EMCN ERICH3 F11R FAF2 FBXO43 FCMR FDX1 FSD2 GAP43 GLIPR1L2 GMIP HBE1 HEATR4 HEMGN HFM1 HHAT HOXA2 IFNK IGFBP7 IK IL18R1 IL2 IMPG2 IQCH IQCK ISG15 KANK4 KNL1 LEPROTL1 LIN28B LIPH LMBRD2 LRIT1 LSMEM2 LTB4R MAL MAMDC2 MANSC4 MATN2 MAX MCU METTL24 MIPOL1 MLF1 MPI MRPL50 MTG1 MUC1 MUC20 MUC4 MYCBP2 MYRIP NAA50 NDUFAF5 NEURL1 NGFR NPLOC4 NPPA NYAP1 OBI1 P3H3 PAICS PARN PDAP1 PHAF1 PLEKHO2 POLE2 PPP1R14D PPP1R42 PRIM2 PROX1 PROX2 PRPH PSMA1 PTN PTPN20 RAPH1 RFWD3 RHAG RIBC1 RIC8B RMDN1 RNF141 RPL11 SAMD15 SCAMP2 SELE SF1 SLC25A31 SLC39A8 SLC51B SLCO3A1 SMPX SMYD3 SPAG8 SPATA6 SPHK1 SPMAP2L SRCIN1 STK31 STX3 SZRD1 TBPL2 TBX4 TCTN1 TEX11 TFAP2D TFDP2 THBD TKFC TMEM154 TMEM156 TMEM161B TMEM181 TMPRSS11D TNFAIP3 TOX4 TPR TRA2A TRAT1 TSKU TSPAN2 TSSK4 TTC39C UBE2H UBTD2 VPS35 WDR88 XPR1 ZFYVE19 ZFYVE26 ZGRF1 ZNF316 ZP3

Column: 13059_2016_1071_MOESM4_ESM.xls-Datasheet_S4-Datasheet_S4_Shared_positively_selected_genes_in_omnivores
Genes (221): ADGRF5 AGBL5 AKAP3 AKNAD1 ANKLE2 ANKRD60 APBB1IP APOA2 ARHGAP11A ARHGEF39 ARMC3 ARMH2 ASPRV1 ASTE1 ATP1B3 ATP5MC3 BPIFB1 BTNL9 C12orf60 C16orf95 C18orf32 C1orf141 C1orf54 C6orf15 CA6 CAGE1 CAPN15 CARD6 CASP8AP2 CATSPER1 CATSPER4 CCDC116 CCDC136 CCDC15 CCDC157 CCDC175 CCDC30 CCDC66 CCNB3 CD2 CD207 CD244 CDCA2 CDCP2 CDHR2 CDHR4 CDSN CENPC CENPF CEP164 CEP68 CERKL CFAP57 CGAS CHGB CIMAP2 CLIC6 CNOT12 CNTLN COG1 COL15A1 COL3A1 COL4A4 CRACD CRACDL CRYBG3 CSN3 CSPP1 CTC1 CXCL13 DBI DEDD2 DNAJC12 DNHD1 DNMBP DOK2 DRC4 DSPP ECHDC1 EMILIN2 ENKUR ENPP7 ERCC4 ERCC6L ERICH3 FA2H FAM221B FAM227A FAM234A FANCE FANCM FBXO17 GAL3ST4 GARIN1A GJD4 GOLGA4 GOLGB1 GP1BA GPR4 GSDME HCLS1 HDHD5 HELB HEMGN HENMT1 HROB IFNGR1 IHO1 IL12RB2 IL18 IL27 IMPG2 JAML KCMF1 KIZ KLHL35 KLRG2 KNL1 LAD1 LALBA LAMP1 LARP4B LAS1L LRRC63 LRRC66 LRRIQ4 LRRK2 LTB4R MC3R MEAK7 MEP1A MEPE MRPL10 MTIF2 MUC1 MUC13 MUC20 MUC4 MUCL3 NDUFB3 NEFM NFATC4 NGLY1 NPVF NRROS OASL OSMR OTOL1 PARP14 PARP9 PCARE PCOLCE PGCKA1 PGLYRP2 PIGQ PLEKHO2 PLEKHS1 PML PPARGC1A PRNP PROM1 PTPRH RAB11FIP1 RAD51AP2 RBM28 RESF1 RET RFWD3 RGSL1 RHNO1 RIF1 RTEL1 RTKN RTN3 SAMD15 SAXO4 SERPING1 SHE SLC22A14 SLC25A3 SLC26A8 SLC30A10 SLC35A3 SLC3A2 SMARCAL1 SORD SPAG8 SPATA1 SPATA31G1 SPPL2C SRCAP STRA6 SUGCT SVEP1 SYCP2 SYDE2 TCHP TET2 TEX11 TEX15 THEM5 THY1 TMPRSS11D TP53TG5 TPI1 TRAT1 UBE2U UBE2Z USF2 VRK2 VRK3 VWCE WDR81 WDR93 XCR1 XPNPEP2 ZBBX ZFYVE26 ZNF804A ZNF804B ZNF831

Column: 13059_2016_1071_MOESM4_ESM.xls-Datasheet_S5-Datasheet_S5_Shared_positively_selected_genes_in_herbivores
Genes (136): ACD ACR AFTPH AKAP3 AUP1 BOD1L1 BPHL C2orf80 C4orf17 C5AR1 CABLES1 CATSPER1 CATSPER4 CCDC68 CCNB3 CD2 CD22 CDHR2 CDT1 CEBPZ CENPC CENPF CIBAR2 CNTRL COL3A1 COL4A4 CPD CRISP1 CRYBG3 CRYZ CSF1 CSN3 CWC27 CXCL13 CXCL16 DCDC2B DECR1 DIPK2A DMTN DSPP ECI2 EMCN ENTPD1 EPB42 ERICH3 F3 FAM184A FAM227A FANCF FCER1A FGFBP1 GALNT15 GARIN2 GLIPR1L2 GP1BA HEMGN HESX1 HMBS HMGCLL1 IHO1 IL1R1 IL2 IL31RA IMPG1 ISG15 KRR1 LRIF1 LRRC63 LRRC66 LRRC74A LRRN4 MAMSTR MANBAL MARCO MLLT3 MPV17 MS4A13 MS4A2 MTDH MUC20 MUC4 NEK1 NRDC NYNRIN OPRD1 PARP14 PARP9 PEX26 PFN2 POC5 POU2AF3 PRDM8 PRRT3 PRRT4 PTPRH RAB44 RBM28 RIPPLY2 RNASEL RP2 SAMD15 SBSN SETX SFTPB SIX4 SLC15A3 SLC35G1 SPAG8 SPATA31G1 SPINK4 SPMAP2L SPP1 SYNGR4 TAF10 TEP1 TERF2 TEX11 TFPI TLDC2 TMEM200B TMEM207 TMEM67 TNFSF13 TNFSF15 TONSL TRIM25 TSPAN8 TSTD3P USO1 USP14 VSIG10L VSTM2A VSTM2L ZCWPW1 ZNF341 ZSWIM2

Column: 13059_2016_1071_MOESM4_ESM.xls-Datasheet_S6-Datasheet_S6_Felidae-specific_genes_having_function_altering_amino_acid_changes
Genes (1502): A4GNT AACS AASS ABHD12 ABHD13 ABHD5 ABI3BP ABRAXAS2 ACAA2 ACAD8 ACADM ACAT1 ACD ACE2 ACER1 ACKR2 ACKR4 ACLY ACP6 ACTRT3 ACY1 ADAD1 ADGRF1 ADGRF5 ADGRG3 ADGRG7 ADGRL4 ADHFE1 ADORA2B ADPGK ADPRM AFAP1L1 AFG2A AFP AFTPH AGBL5 AGGF1 AGK AGMO AGTR2 AGXT2 AHCTF1 AHI1 AKAIN1 AKAP10 AKAP11 AKAP12 AKAP3 AKAP5 AKAP8 AKNAD1 AKTIP ALB ALCAM ALKBH3 ALKBH8 ALPK1 ALX1 AMACR AMDHD1 AMER1 AMER3 AMTN ANKEF1 ANKLE2 ANKRD10 ANKRD12 ANKRD35 ANKRD6 ANKS3 ANKS4B ANKS6 ANKUB1 ANKZF1 ANLN ANXA11 ANXA13 AOAH AOPEP AP4B1 AP5M1 AP5S1 APBB1IP APEX2 APLF APLP2 APOC2 APOM AQP11 ARB2A ARFGAP3 ARG1 ARHGAP11A ARHGAP31 ARHGEF37 ARID4A ARID4B ARL14 ARL2BP ARMC9 ARMH4 ARRDC4 ARSK ASAH2 ASB13 ASB9 ASPA ASTE1 ASXL2 ATE1 ATF7IP ATF7IP2 ATG4A ATOSB ATP4B ATP5MC3 ATR BAG4 BAIAP2L1 BAMBI BARX2 BAZ1A BAZ2B BBOF1 BBS10 BBS4 BBS5 BBS7 BCAS1 BCL9 BDNF BECN1 BICC1 BICRAL BLOC1S5 BLTP1 BLTP2 BMP10 BMPER BNIPL BOD1L1 BPHL BPIFB1 BPIFC BRD7 BST1 BTBD7 C11orf42 C11orf65 C14orf39 C15orf40 C16orf89 C18orf32 C1QC C1orf74 C1orf94 C21orf91 C2orf42 C3AR1 C3orf62 C4orf17 C6orf89 C7 C8B C8orf74 C9 CA12 CA14 CA9 CAAP1 CAGE1 CALD1 CALHM5 CAMLG CAPNS1 CAPS2 CARD6 CASP2 CASP6 CASP8 CASP8AP2 CASP9 CAST CATSPER1 CATSPER3 CBLL1 CCDC110 CCDC122 CCDC136 CCDC141 CCDC146 CCDC148 CCDC149 CCDC152 CCDC157 CCDC158 CCDC160 CCDC170 CCDC175 CCDC181 CCDC186 CCDC190 CCDC28A CCDC30 CCDC39 CCDC50 CCDC59 CCDC60 CCDC63 CCDC66 CCDC68 CCDC70 CCDC71 CCDC77 CCDC80 CCDC81 CCDC82 CCDC89 CCHCR1 CCKBR CCNB2 CCT8 CD19 CD2 CD274 CD34 CD38 CD40 CD44 CD53 CD72 CD83 CD86 CDADC1 CDC25A CDC25C CDC6 CDCA2 CDCA3 CDCP2 CDH16 CDH17 CDHR4 CDKAL1 CDO1 CDON CEBPZ CENATAC CENPC CENPF CENPI CENPK CENPO CENPU CEP120 CEP126 CEP135 CEP162 CEP290 CEP295 CEP41 CEP43 CEP63 CEP89 CEP95 CERKL CERS3 CFAP141 CFAP206 CFAP210 CFAP251 CFAP263 CFAP298 CFAP36 CFAP52 CFAP57 CFAP58 CFAP70 CFAP91 CFDP1 CFI CFLAR CFTR CGAS CGN CGNL1 CGRRF1 CHAT CHCHD1 CHCHD6 CHD1L CHFR CHGB CIAO2A CIAPIN1 CIDEB CIMAP2 CIMIP2B CIMIP6 CKAP2L CKAP4 CLCC1 CLDN1 CLDN8 CLEC1A CLNK CLRN1 CLRN3 CMBL CMKLR2 CMPK2 CMTR2 CNBD2 CNOT10 CNTD1 CNTLN CNTRL COASY COCH COG4 COG7 COL10A1 COL15A1 COL3A1 COL4A4 COX15 CPAP CPED1 CPO CPQ CPVL CREB3 CREB3L2 CREB3L4 CREBRF CREM CRISP1 CROT CRTC3 CRYBG3 CRYM CSPP1 CTSS CTTNBP2 CTTNBP2NL CWC27 CWF19L2 CXADR CXCL10 CXCR6 CXorf58 CXorf65 CYB5R1 CYP11A1 CYP17A1 CYP24A1 CYP4V2 CYTIP DAAM2 DAGLB DAO DAPP1 DARS2 DBF4 DBNDD1 DBR1 DCBLD2 DCDC2 DCDC2C DCLRE1C DCP1B DCPH1 DDX11 DDX31 DDX55 DELE1 DEPDC7 DGAT2L6 DHRS1 DHRS7C DICER1 DIXDC1 DLST DMP1 DMRT2 DMRTA1 DMRTC2 DNAAF11 DNAAF19 DNAAF2 DNAI2 DNAI3 DNAJC1 DNAJC15 DNAJC16 DNAJC25 DNAJC7 DNASE1L3 DNER DNHD1 DNMBP DNTT DNTTIP2 DOK1 DPCD DRAM2 DRC4 DRC7 DRC9 DSN1 DSTYK DTHD1 DTNBP1 DUS4L DUSP5 DYNC2I1 DYNLT2B DZANK1 E2F7 E2F8 EBAG9 ECD ECHDC2 ECPAS ECT2L EDARADD EFCAB7 EFHB EGFLAM EIF2A EIF2B1 EIF2D EIF2S2 ELOVL3 ELP2 EMILIN2 ENAM ENKD1 ENKUR ENO4 ENPP5 ENPP7 ENTHD1 ENTPD3 EOGT EPB42 EPRS1 EPS8 EPS8L3 EPSTI1 ERAL1 ERCC6L EREG ERI2 ERICH1 ERICH3 ERRFI1 ESCO1 ESF1 ESR2 ETAA1 ETS2 EWSR1 EXD2 EXO1 EXOSC2 EXPH5 F5 FAM124B FAM13A FAM13C FAM161A FAM169A FAM171B FAM216A FAM221B FAM234B FAM3D FAM81B FANCB FANCD2OS FANCI FANCL FANCM FARSB FASTKD1 FASTKD3 FASTKD5 FBH1 FBXO15 FBXO30 FBXO34 FBXO42 FBXO43 FBXO5 FBXO7 FBXO9 FBXW8 FCAMR FGF23 FGL1 FHAD1 FHL2 FIGNL1 FIP1L1 FIRRM FN3KRP FOXH1 FOXJ2 FOXM1 FOXO1 FRK FRMD7 FRRS1 FSCN3 FSD2 FTSJ3 FUNDC2 FYB1 FYTTD1 GAB1 GAB2 GALNT11 GALNT5 GARIN1A GARIN1B GAS2L2 GAS2L3 GATAD1 GATAD2B GCC2 GCFC2 GCLC GCM1 GCNT1 GCNT7 GDA GDF2 GDF9 GEMIN4 GEMIN5 GFRAL GIN1 GJA10 GK5 GKAP1 GLCE GLDC GLG1 GLIPR1L2 GLO1 GLP1R GLP2R GLRX GLT8D1 GNL3 GNRH1 GNRHR GOLGA4 GOLGA5 GOLGB1 GPA33 GPALPP1 GPAT2 GPC2 GPC5 GPLD1 GPR141 GPR151 GPR155 GPR176 GPR55 GPR75 GPR83 GPRIN3 GRXCR1 GSDME GSG1 GSTK1 GSTM3 GTF3C1 GTF3C4 GTPBP1 GTSE1 HABP2 HADH HADHA HAO2 HAPLN1 HAUS1 HAUS4 HBE1 HCLS1 HEATR4 HECTD4 HELB HELZ HENMT1 HFM1 HIRA HIVEP1 HLCS HMGCLL1 HMGCR HMGN3 HMGXB3 HMMR HMOX2 HNMT HOMEZ HORMAD1 HP1BP3 HPD HPS6 HPX HRH4 HROB HS1BP3 HSD17B12 HSD17B2 HSD17B4 HSD17B8 HSH2D HSPBAP1 HTR1F HTT HUWE1 HVCN1 IBTK ICA1L ICE2 IDNK IFI35 IFNGR1 IFNK IFRD2 IFT122 IFT172 IFT20 IFT38 IFT54 IFT56 IFT57 IFT81 IGF1 IGFBP1 IHO1 IKZF1 IL12RB2 IL13RA2 IL15 IL17RE IL18BP IL18R1 IL19 IL1A IL1R1 IL20RB IL22RA1 IL22RA2 IL23R IL5RA IL6ST IL7 IMMT IMPA1 IMPG1 IMPG2 ING1 INPP5J INTS4 INTS8 IQCH IQCK IQUB IRAK2 ITGB1BP2 IYD JAM2 JAM3 JCHAIN JHY KANK4 KANSL2 KATNAL2 KBTBD12 KCNE3 KCNMB3 KCTD19 KEL KIAA1143 KIAA1328 KIF12 KIF14 KIF15 KIF18A KIF18B KIF20A KIF24 KIZ KLF11 KLHDC9 KLHL28 KLHL31 KLHL38 KLHL6 KNL1 KNTC1 KRT12 KTN1 LACTB2 LALBA LAMP1 LAMP5 LARP4B LARS1 LAYN LBH LCP2 LECT2 LEKR1 LEPR LGALS3 LIAS LIFR LIG4 LINS1 LIPH LMLN LMTK2 LRCH3 LRGUK LRIF1 LRIT3 LRP11 LRPPRC LRRC2 LRRC36 LRRC46 LRRC59 LRRC63 LRRC66 LRRC74A LRRCC1 LRRIQ4 LRRK1 LRRK2 LRRN4 LTN1 LTV1 LUZP1 LY86 LYPLA1 LYPLAL1 MALL MALT1 MAP10 MAP2 MASTL MATN2 MBIP MC2R MCCC1 MCHR1 MCM10 MCMDC2 MCUB MCUR1 MDH1B MEI4 MEP1A MEPE METAP1D METTL15 METTL17 METTL18 METTL23 MFAP5 MFSD2A MFSD8 MGME1 MINDY1 MINPP1 MIPEP MISO1 MKRN1 MLH3 MMAA MMADHC MMP13 MMP19 MMP27 MMS19 MON2 MORC3 MPHOSPH6 MPHOSPH8 MRE11 MRM1 MRO MROH7 MRPL16 MRPL2 MRPL22 MRPL24 MRPL42 MRPL45 MRPL46 MRPL47 MRPL50 MRPL9 MRPS10 MRPS18B MRPS27 MRPS31 MRPS35 MRPS5 MRPS7 MRRF MS4A1 MSH3 MSH4 MTBP MTERF2 MTFMT MTFR2 MTHFD2 MTIF2 MTMR11 MTPAP MTPN MTR MTRR MUC4 MVK MYC MYCBP2 MYO19 MYOZ1 MYRIP MYSM1 N4BP1 N4BP2 NAA25 NAMPT NARS2 NASP NBR1 NCAPG NCAPG2 NCAPH NDC1 NDE1 NDP NDUFAF6 NEDD1 NEFM NEIL3 NEK1 NEK3 NEK4 NEMF NEMP2 NFAT5 NFRKB NFXL1 NGDN NGLY1 NHLRC2 NHLRC3 NHS NHSL2 NIPBL NIT2 NMI NOC3L NOL9 NOM1 NOP16 NOPCHAP1 NOSTRIN NPAS4 NPAT NPC2 NPY NR0B2 NR1D2 NR3C1 NRBF2 NRDE2 NSG1 NSMAF NSUN3 NSUN6 NTS NUBP1 NUDT2 NUDT9 NUFIP1 NUFIP2 NUP107 NUP133 NUP153 NUP155 NUP160 NUP42 NUTM1 NXPE3 OASL OBI1 ODAD4 ODAM ODF2L OGFOD1 OGG1 OLFM4 OLFML2A OMA1 OPALIN OR2K2 ORC2 ORC4 OSER1 OSGIN2 OSMR OSTM1 OSTN OTOL1 OTOR OVCH2 OXGR1 OXNAD1 OXSM PAG1 PAICS PAIP2B PALB2 PALS1 PAM PANX1 PARN PARP14 PARP3 PARPBP PAXBP1 PDC PDCD11 PDCD2 PDCD6IP PDCL2 PDE12 PDGFD PDGFRL PDLIM2 PDLIM3 PDSS1 PDZD9 PEAK1 PEX2 PEX26 PGAP1 PGM3 PGS1 PHACTR4 PHF20L1 PIGH PIGT PIGX PIH1D1 PIK3AP1 PIK3R4 PIKFYVE PIPOX PITRM1 PLA1A PLAC8L1 PLAG1 PLAT PLB1 PLCXD2 PLD5 PLEKHG1 PLEKHG4 PLEKHG6 PLEKHM3 PLEKHO2 PLK4 PLPP3 PMCH PMP2 PMS1 PNPLA1 POC1B POC5 POF1B POFUT3 POLA2 POLK POLR1B POLR1E POMT2 PON3 POP4 POU2AF3 PPARGC1A PPP1R10 PPP1R1B PPP1R21 PPP1R3A PPP1R42 PPP4R2 PPP4R4 PRCP PRDM14 PRELID2 PRKAB2 PRMT7 PRMT9 PROC PROM1 PROX2 PRR11 PRR16 PRRC2C PRUNE1 PRUNE2 PSIP1 PSMB9 PSMD5 PSME3IP1 PSRC1 PSTPIP2 PTCD3 PTGR2 PTPMT1 PTPN13 PTPN20 PTPRB PTPRH PTS PUM3 PVALB PYCARD QDPR R3HCC1L RAB13 RAB32 RAB3GAP2 RAB3IP RABEPK RABIF RACGAP1 RAD18 RAD50 RAD51AP2 RAD51D RAD9B RAG2 RANBP3L RANGRF RAPH1 RARRES1 RASEF RAVER2 RB1 RB1CC1 RBFOX1 RBM20 RBM6 RBM7 RCN1 RDH14 RECK RECQL5 RELL1 RELN REM2 REP15 RESF1 RETREG2 RFC1 RFX7 RGS1 RGS22 RGS7BP RGSL1 RHAG RHNO1 RHOU RIC1 RIF1 RINT1 RIOK1 RIPK2 RMDN1 RMP64 RNASEL RNF141 RNF17 RNF212B RNF6 RP2 RPA1 RPP21 RPP30 RPP40 RRN3 RRP12 RRP15 RRP8 RSKR RSPO3 RTKN RUBCN RUBCNL RUFY4 RWDD2B RWDD3 RWDD4 S100A8 S1PR1 SAAL1 SACK1C SAMD3 SAMD7 SAMD8 SAMSN1 SART3 SASS6 SAXO4 SCCPDH SCG2 SCRN1 SCYL2 SDC2 SDHAF4 SDR42E1 SDSL SELE SELL SELP SEMA4A SEMA4F SENP5 SENP6 SERAC1 SERGEF SERPINB10 SERPINB5 SERPINE2 SERTAD3 SETX SFI1 SFR1 SGPL1 SHCBP1L SHPRH SHQ1 SHROOM4 SIRT1 SKA1 SKAP1 SKAP2 SLAIN1 SLAIN2 SLAMF7 SLAMF8 SLC15A5 SLC16A10 SLC16A4 SLC16A6 SLC17A5 SLC22A15 SLC22A16 SLC25A30 SLC26A8 SLC2A12 SLC2A13 SLC31A2 SLC35A1 SLC35B4 SLC35F2 SLC35F4 SLC35G1 SLC38A6 SLC39A7 SLC45A2 SLC51B SLC5A6 SLC9D1 SMAP1 SMARCAL1 SMC4 SMCO3 SMYD4 SNAP23 SNCAIP SNTN SNX19 SNX22 SNX30 SNX31 SNX9 SOAT1 SOWAHB SOX30 SPACA1 SPAG5 SPATA1 SPATA17 SPATA31G1 SPATA4 SPATA6 SPATS2 SPG21 SPHKAP SPICE1 SPINK6 SPMAP1 SPMIP7 SPO11 SPOCK2 SPRTN SQLE SRA1 SRCAP SRL SRPX2 SRRD SST SSUH2 SSX2IP ST3GAL4 STAP1 STARD4 STBD1 STC2 STEAP4 STING1 STK31 STOX1 STOX2 STRA6 STRADA STRC STX2 STX7 SUGT1 SUN3 SVEP1 SVIL SWSAP1 SWT1 SYCP1 SYCP2 SYDE2 SYNDIG1L SYPL1 SYT16 TAB2 TAF15 TAF1A TAF4B TAPT1 TARBP1 TASL TASOR TASOR2 TAT TAX1BP1 TBC1D30 TBC1D31 TBC1D32 TBC1D7 TBCB TBCCD1 TBX20 TC2N TCAIM TCF19 TCFL5 TCHP TCP11L1 TCTN1 TCTN2 TCTN3 TDP1 TDRD1 TDRD5 TDRD7 TDRD9 TECRL TEKT3 TEN1 TEP1 TERF1 TESMIN TET2 TEX11 TEX12 TEX15 TEX2 TEX264 TFEC TFPI TGFBR3 TGIF1 THEMIS THNSL1 THRAP3 THUMPD2 TINF2 TIPIN TK2 TLCD3A TM4SF19 TM7SF3 TMA16 TMBIM4 TMC5 TMCO2 TMCO5A TMCO6 TMED1 TMED6 TMED8 TMEM109 TMEM116 TMEM126A TMEM131L TMEM139 TMEM144 TMEM154 TMEM156 TMEM178A TMEM207 TMEM212 TMEM219 TMEM237 TMEM245 TMEM252 TMEM253 TMEM26 TMEM39A TMEM45A TMEM45B TMEM67 TMEM74 TMEM89 TMF1 TMOD4 TMPRSS11E TMTC4 TMX1 TNFRSF11A TNFRSF19 TNFRSF9 TNFSF13 TNFSF13B TNS4 TOM1L1 TOMM34 TOX3 TP53TG5 TPBG TPGS2 TPR TPRKB TRAPPC12 TRAT1 TRH TRIM15 TRIM25 TRIM44 TRIM47 TRIM55 TRIM58 TRIP12 TRMT10B TRMT10C TRMT13 TRUB1 TSC22D1 TSSK4 TTC12 TTC33 TTC4 TTI1 TTI2 TUBGCP5 TUFT1 TXLNB TXNDC15 TYR TYRP1 UACA UBE2U UBE3B UBQLN3 UBR3 UBXN2B UIMC1 UNG UPF3A UQCRC2 URB2 USB1 USP1 USP47 USP48 USP53 USP54 USP8 UTP15 UTP25 UTP6 VAMP4 VCF1 VGLL1 VIP VIPR2 VIT VPS18 VPS36 VPS53 VPS54 VRK3 VSIG10 VTA1 VWA5B1 VWCE WARS1 WASHC5 WDHD1 WDR12 WDR17 WDR31 WDR35 WDR43 WDR46 WDR75 WDR76 WDR88 WDR93 WIPF1 WWTR1 XCR1 XKR9 XPC XRCC2 XRCC5 XRN1 YBEY YBX3 YIPF5 YOD1 ZBTB32 ZBTB40 ZC2HC1B ZC2HC1C ZC3H11D ZC3H6 ZC3HAV1 ZC3HC1 ZCCHC2 ZCCHC4 ZCWPW1 ZDHHC1 ZDHHC14 ZDHHC20 ZDHHC23 ZFAND1 ZFAND4 ZFAND6 ZFC3H1 ZFPM2 ZFYVE26 ZGRF1 ZMAT1 ZMAT3 ZMYND12 ZNF202 ZNF281 ZNF318 ZNF365 ZNF438 ZNF451 ZNF507 ZNF518A ZNF638 ZNF804A ZNF804B ZNF839 ZNHIT6 ZP2 ZP3 ZPBP2 ZRANB3 ZSWIM2 ZW10 ZWILCH ZZZ3

Column: 13059_2016_1071_MOESM4_ESM.xls-Datasheet_S7-Datasheet_S7_Carnivore-specific_function_altered_genes
Genes (18): CLRN1 CTSS ECHDC2 EMB GK5 HIRA L2HGDH LECT2 M6PR NUP107 PIPOX PYROXD1 SLC18B1 STAR SYNC TMOD4 TNFRSF11A TRH

Column: 13059_2016_1071_MOESM4_ESM.xls-Datasheet_S8-Datasheet_S8_Herbivore-specific_function_altered_genes
Genes (55): ADIPOQ ANTXR2 AP1AR ASB9 ATRAID CALHM5 CCNB1 CENPK CFAP52 COMMD10 COPB2 COQ10B COQ6 CREM EFCAB11 EIF2B3 ELOVL7 EMSY EXD2 FABP2 FANCD2OS FRMD7 GCNT1 GLT1D1 GTF3C4 HAL IKZF5 IRAK4 ITFG2 LRRC39 MCM3 MFSD6 MMP20 MOXD1 NAMPT NANP NUCB2 NXPE3 PCCB PDCD2L PDE12 PREB PRSS53 PTPN2 PXYLP1 RASSF8 RFC4 RP2 SESTD1 SNAP23 TATDN3 TMX3 TRMT10B TSTD2 VIPAS39
